Source: Rummagene, which extracts columns of genes from supplementary tables. Genes are given as human symbols even where the study used another organism, and not in the table's order.

Genes (34): TMEM119, PEG3, NID1, ACSS1, C1R, DDIT4, COL6A2, PHLDA2, DUSP9, LUM, TIMP3, CHST2, IGFBP4, KPNA2, SERPINE2, BEX3, VEGFA, LOX, COX4I2, COL6A1, HK2, EGR2, CXCL14, CCND2, H2AC13, ITGA9, SERPINF1, TNFRSF12A, SLC40A1, COL4A1, SVEP1, MICAL2, PCOLCE, LTB
Column: 13148_2025_2021_MOESM2_ESM.csv--Gene_name

Paper: PMC12717689
